Source: Rummagene, which extracts columns of genes from supplementary tables. Genes are given as human symbols even where the study used another organism, and not in the table's order.

Genes (200): BANP, ABR, UBE2B, DTD1, SCD, KIAA0408, KCTD6, TUBG2, ZNF282, UTP25, TNS3, DUS4L, HLA-DOA, HEG1, TRIM21, TBC1D13, IGFLR1, ARGLU1, DCAF12, MINDY1, ALKBH1, CCDC146, MKKS, DACT3, PRPF39, SIDT1, ATP8B2, VAMP5, DOCK10, S1PR1, MAP3K4, SELENOO, FAM219A, ARHGEF18, ATP1B2, PTP4A1, STX12, GTF2H5, PPIAL4A, ZNF37A, SKIC3, USP12, TMED1, TRAF1, THTPA, SH3BGR, MEOX1, RFX4, SET, KLF1, SLC10A7, LCP2, PLAGL1, USP33, RNF167, ICE1, ALG2, CCDC66, ACAA2, DPM1, RAP2B, PVR, CCL4L1, MSL3, WDR11, C3orf62, B2M, TMEM144, LAPTM4B, CDC23, RAC2, PCNX4, ZC3H3, POP4, WLS, MMUT, IMPACT, SRSF9, GNB1L, ZNF442, GORASP2, MEA1, TMEM88, AGFG2, CSDE1, TMPO, LMF2, ZNRF2, ARHGAP9, DLAT, MPEG1, HNRNPAB, EPC2, ARAP2, VWCE, S100A10, SBF1, F3, DNAJB9, POLR3GL, METTL25, MTCL2, CREBBP, GRB14, ZBED4, CASP14, NCK1, DCPH1, HMGB2, NSMCE4A, HLA-DQB1, MYO5A, ZNF524, CYB5D1, ZBTB7A, SMAD4, DNA2, ZC3H12A, NIPSNAP1, MERTK, SIDT2, MGLL, PRLR, GGPS1, MTMR10, DCAF4L1, OPLAH, EML4, ZNF761, EXOC7, DLG5, GSTO1, MED21, C3orf38, MPV17L, EDARADD, OLIG2, UBA1, GP1BA, SPDYE8, PNPO, PDCD2, CCL3L3, GNE, GMEB1, PRSS8, ZNF443, CCT4, FDXR, TP53RK, CETN2, NDRG1, RAB27B, CLK1, CD2AP, MDP1, CLEC11A, ACOX3, INTS6, IL7R, PUM2, DCUN1D3, CRCP, SENP6, ARFGAP1, MRPL45, HEXIM2, YIPF2, ECT2L, DCAF6, MSANTD3, MTERF4, TFE3, TOP1, LMAN2, TPCN2, TMEM167B, POLB, DUSP1, EXTL2, CXorf65, FFAR2, SCAMP3, LYPLA1, ZBTB45, MMP9, WDR89, SV2B, NCAPG, EFCAB12, UBE2D4, VHL, DNAJC30, TRMT11, EXOC6, TMIGD1, R3HCC1, C1QTNF6, HRAS, ZNF8
Column: 41598_2025_4639_MOESM1_ESM.xlsx-Table_S4-Unnamed_0

Genes (66): DYNLL1, BNIP3L, CHLSN, SLA2, IGDCC3, FHIP1B, OR2T11, USP14, POMGNT1, FOLR2, HTATIP2, MAP4, DCXR, BAZ2B, SHFL, SETD9, SURF1, ZNF385D, UBAC1, BBC3, CDC20, BTN2A1, CERS6, NR2F6, HIC1, INO80, SLC25A36, SNRPF, YIPF1, MALT1, COL17A1, MDH2, ZNF165, RAMP2, VAPA, NECAP1, LRRC46, H2AC25, STAG1, PBX4, PPP2R1A, ACOT8, TNFRSF9, TMCC3, BTNL8, TRIM23, HBE1, AGPAT3, SERTAD2, PSMB5, NPC2, RHBDD1, VPS11, STK39, ADORA3, ZYX, TMEM41A, ARG1, ZSCAN32, PF4V1, RWDD4, SUPT4H1, LILRA4, BUB1B, WFS1, STX10
Column: 41598_2025_4639_MOESM1_ESM.xlsx-Table_S4-Unnamed_1

Genes (120): CHD9, RNF5, SH3BP5L, ZC3H18, SKA1, MRPS9, MZF1, BID, DNAAF2, SERPINE2, BACE2, GSTZ1, PLEKHO1, APOBEC3G, MAD2L1BP, GTPBP8, MSH5, TMUB2, GREM1, GLT8D1, DCLRE1A, TIMM8B, CA1, ECT2, SLC15A4, GSDME, RPL32, ST8SIA4, TNK2, ADRA2B, PCDH9, SCO1, TRAM2, DZIP1L, ATP6V1B2, FCGR3B, MGAM, MEGF10, CDH24, MAPKAPK2, ASTE1, MFF, SDHAF4, LARP4, RELT, DYNC1LI1, LANCL1, MTG1, ACSL5, CEP85, EXOC4, ZNF410, CLASP2, SYTL3, SMIM45, SLC6A9, PRDM11, ZSCAN29, OR4C45, PCDHB14, CNNM3, CCDC86, HERC6, CBS, TSEN54, VAV1, KLKB1, PRKAG2, DNAJC28, CARD11, GMPPA, P4HTM, USP4, CSRNP1, SLC24A4, SRSF3, CDS2, ZNF143, EIF3J, AZI2, ISYNA1, BBS4, P2RX2, ZWILCH, IL15, MRPS28, GET3, FUCA1, RIMS4, ANXA6, ARFIP2, EXOC3, RELA, PRKD3, ZNF577, CIAO3, UBE2E2, LTK, ORC4, SZRD1, AMZ2, TRIM3, TLN1, MILR1, IRS2, MRPS23, TSPY1, PROS1, FBH1, CRK, POLR2H, ADGRE3, PPP1R21, BMF, MS4A2, BTNL3, SCRT1, CHCHD6, AMY2B, SRGN
Column: 41598_2025_4639_MOESM1_ESM.xlsx-Table_S4-Unnamed_2

Genes (600): UNC50, TINF2, ATP2B1, PTPRCAP, U2AF2, PLEKHG1, RPL39, NUDT16, TWF1, WDR19, SARAF, ITPKA, ME1, SLC22A15, VMP1, PIN1, ADSL, EPM2A, HABP4, FBXO15, KLHL3, AP5B1, MYL12A, SGF29, HIRA, PRRT3, APPL1, TIMCC, SYNM, OLFM1, RPS15A, C19orf33, LRRC56, PIGW, CD300C, TBC1D12, GGA2, RASAL1, TRIB1, BCL9, ZNF160, TTC13, ALG6, DGKQ, PPHLN1, KCND3, EMC6, RUFY3, NOL8, UPF3B, IRF6, RPL6, IL13RA1, AMY1B, ZYG11B, SHC1, COX7C, ZBED11, CTSG, PRR5, PAFAH1B2, SUOX, EEPD1, F5, MAF1, SUPT5H, CPED1, CASTOR1, ATP5MC1, RBM47, MGAT4A, TSC22D1, ROBO3, MN1, CPSF1, AKT1S1, DIS3L2, RNPS1, CMTM8, BARD1, ARHGEF5, SNAI3, CREB5, SDHAF1, CRYGS, ICOS, MBNL3, ARPP19, CASS4, TESK1, TIMM10, RFX3, ZNF571, BAD, PELI2, BIN3, SRM, BAG3, ZNF286A, EDEM1, AHSP, HECA, QTGAL, LAPTM4A, HS6ST1, CACNB4, SEMA4F, PEX26, PRR5-ARHGAP8, TMEM168, PYGL, PCID2, SULF2, PSMC6, RPL34, CSTF3, CXCR4, STAM, GNA14, DHX34, NAPSA, BTF3, CCDC102A, UTP18, DOK2, ERBIN, HAND2, NFKBIZ, PDXK, CD69, MCRS1, STK11, LITAF, PMPCA, BRICD5, SLC35C1, SRRM1, WDR1, PRUNE1, RRM2B, NAXD, SLC25A4, HEMK1, PIP4K2B, NDUFB10, CCDC34, OTULINL, FAM193A, DNAJB6, FZD3, BCLAF3, MARCO, USP51, UBAC2, LEAP2, FCRL2, ATP6AP2, OXCT1, SMS, MAU2, QRSL1, DCAF5, TMEM14A, SLC12A9, CASP9, COIL, NCOA3, LIF, ITFG2, CHD4, VSIG10, HOXB2, MYL12B, ANAPC16, RORC, TGM2, BTG1, SEMA4G, FAM117B, SETX, ALG9, CRY1, LRRN1, MDC1, TTC31, SLC2A11, TUFM, USP34, DAAM1, KREMEN1, LIPA, RCBTB1, PPIL3, OTUB2, EEF2K, SH3BGRL3, P3H1, MRPS22, GZMH, RTF1, ZNF512, SMPD3, RRP12, ADORA2A, ANG, HLCS, C8orf76, STIM1, IDH3A, METTL15, RPH3AL, AEBP1, GPD1L, ELAC1, USB1, PSMB9, ZBTB47, GPBP1, CRYL1, CSTB, ORMDL3, MACROH2A1, RBP5, WDFY3, GUSB, MZT2A, KIAA1586, HEATR3, POLR1C, CLEC4A, ARL6IP1, SARNP, TECPR1, RNPC3, HERC5, CHRNE, SLC35F2, CIB1, RAB12, NBPF3, TLR4, BAG1, CD8B, KCNK6, GSK3B, BACH2, TNFRSF13C, STRIP1, EXOSC10, FOXK1, GALNT12, SPA17, STUB1, LARGE1, SRF, UBE2L6, SETDB1, INF2, CCDC88A, KIF27, SHB, MTMR2, STX1A, LGALS9C, STK10, ZDHHC9, RAP1GAP, METTL5, TTC3, CHST11, DHRS7B, CHPF2, RING1, RHPN1, PRNP, RPS14, PPP6R3, RBPMS2, DNM3, TERF1, ACYP1, PCSK7, TCEAL2, UPK3B, XRN1, EIF4B, PAK1IP1, LRATD2, RAB6B, MICAL2, AHI1, CLIP2, HOXA1, TBL1XR1, PLEK2, YRDC, UQCRQ, ZNF276, PTPA, TARS3, CCDC9, ENDOD1, CCDC138, SLC50A1, CDC50A, DDX17, RESF1, AP2A1, ENDOG, ZNF526, HOXB5, FNBP4, GALNT3, CD40, SLC27A1, PPP2R1B, NRGN, SP110, BNIP1, ZMIZ1, MPRIP, ELF4, TMEM230, ATAD2, VRK1, USP7, ADAMTSL4, ZNF22, PXN, YAE1, MCM8, EIF1, COPA, KLHL9, DNAJC4, ZNF552, NFE2L3, RPA3, COG1, PLCB4, RIMOC1, TMEM50B, CLEC1A, ACAA1, GRINA, SLC45A3, FBXO21, CAMKMT, AP5S1, SPOPL, FGA, POLE2, SP140L, HNRNPD, TOMM40L, ATP5F1C, NAPRT, RNF213, VPS18, SEC24C, CLIP3, COQ6, DDX54, SMIM7, ZNF236, CFH, KCNE3, NEK3, ZNF81, PCYT1A, CERT1, MYB, CD24, RNF150, DSE, FCN1, COL11A2, SLC68A1, ETS2, TMEM143, XXYLT1, PRMT3, HLA-G, DHX30, OR2T6, RMI1, PTPN6, VPS29, CCNY, CES4A, SMARCA4, RNF126, PPIE, EMSY, CCL3, SEPTIN1, MAPK7, RAB35, ZNF358, ZNF491, GPAA1, TRIM37, CRYAA, SERF2, GTSE1, UBC, GON7, HSP90AA1, C19orf53, WASHC4, NETO2, CDA, CARD9, RPL37, GBP1, RBIS, GPR3, TRNAU1AP, TNFAIP2, ATP6V1G2, B4GALT2, MAP2K3, GGH, HSPE1, IL1R1, CRACDL, XPR1, CALR, CD22, ORAI1, CENPE, FXYD2, LRRC47, GOLGA2, LCNL1, LONRF3, KCTD7, IGFBP3, LYPLA2, LGMN, MCCC1, REPS2, HEMK2, SLC25A16, CLIP4, RASSF2, PRR21, BRD2, ZNF256, ENSA, PPP1R9B, CYP2J2, NUP133, CR1, ATP5PD, TBC1D31, ASAH1, TRAPPC2L, HFE, PDCL, CDK2, POPDC2, ZNF775, PPOX, PRKAB2, ATP5MJ, PPM1B, ALKBH2, PRPF40A, CDC42EP2, FUCA2, SEC22B, SLC27A4, FAU, SOS1, MIPEP, HSD17B7, RUFY1, ZFP30, WDR44, SASS6, DNAJC8, THOC5, MBD6, GFUS, CFAP70, SLC25A24, MTHFS, SMIM11, NFE2L1, COX6C, UTRN, RCN3, PWP2, BTF3L4, MTCH2, SRCIN1, CRISP2, JUP, MUL1, IL18R1, MAK, KLHL14, RUNDC3A, CACNA1H, RCN2, ARID5A, MMP23B, C2orf69, CEND1, NUSAP1, RUVBL1, KCNMB4, GBA2, SEC23IP, IRS4, NF1, UBA52, AOC1, KDELR2, SBF2, COBLL1, HNRNPA1L2, HPS3, PPME1, CHST1, SH3GLB1, PHOSPHO2, COPRS, PLCB2, PALB2, RPS21, PRPF6, UCHL5, ZNF708, DOCK7, TLK1, RPF2, IDH3G, NTNG2, NFATC1, TTPAL, RIOX2, SLC46A2, ERCC6L2, GADD45A, SIAH3, COL5A1, GLI4, SCPEP1, AGK, PISD, PPP1CC, LPCAT4, NDUFA3, USP37, PTPN4, POLR3F, IRF5, ABHD15, TYK2, AMMECR1L, MAGEH1, MAB21L1, OAS3, PDE6B, HENMT1, ARHGAP21, PPP1R14A, ZBTB3, ATRN, ING4, LATS2, SMAD2, SLC66A3, NUP160, ADGRB1, ZMYM6, C5orf47, AP2A2, KCTD5, PIGC, TAMALIN, CDK9, PDGFRB, TMEM273, TDRD6, TSC22D4, ZNF181, B4GAT1, ARHGEF11, NIPSNAP2, MSI2, ABHD5, PLEKHM2, ST3GAL2, MCL1, GATA1, ZMYM2, SARS2
Column: 41598_2025_4639_MOESM1_ESM.xlsx-Table_S4-Unnamed_3

Genes (812): NDUFS3, ACO2, IDO1, ACTA1, NOS3, ASL, HRAS, NTHL1, PRKCB, HTR2A, LMNA, TRAF2, MT-CO1, APOB, HSP90AA1, PTGS2, PTK2B, IL18, ERN1, ITGB1, PPARD, ABCA1, DSPP, CRHR1, FAM120A, TP53INP1, POLR1C, NUDT1, CYP2A6, PRKD2, PINK1, MTFMT, PRDX2, HIF1A, NPPA, BAX, DHCR24, PSEN1, AKR1C1, F2, GTPBP3, CREB3, CYB5R3, DDAH1, CPT1B, CSF1, MT-ATP6, GSTP1, DSP, C9orf72, MMP9, ADH5, IL1RN, POMC, CDKN3, BAD, GLA, SOD1, NDUFS7, PLA2G4A, CARS2, CDKN2A, CASP4, BRCA2, SELENON, PPOX, NCF1, HMOX2, MMP1, STAT1, KCNMA1, NLRP3, JUN, COX6B1, CHUK, PDIA2, ACADL, ELN, GCLC, RCAN1, GSR, SCN4B, IL4, GPX2, TIMP1, DDX3X, ARG1, NEIL1, TRDN, PIK3CG, MRPS7, TLR2, SESN2, CYP24A1, CAV1, DYNLL1, TIMM22, ERCC8, KRIT1, PARG, CRP, ABCC1, VIP, HDAC2, CHKA, PTPN11, BDKRB2, MRPS28, HSPA5, SLC6A3, RELA, AKAP9, AS3MT, MRPL44, NDRG1, MAPK14, INS, G3BP2, HBA1, GSS, SLC6A4, GCDH, MAP2K6, AGER, KLF2, H6PD, TXN2, AARS2, NDUFS8, TIA1, CYGB, MRPS22, SCP2, ADRB1, ADM, STK4, GRB2, TRMT10C, PPARGC1A, NGB, LTF, PPARA, EPX, HSP90B1, GPX1, SCN5A, SNCA, HSPA9, SUOX, CPT1A, ALDH3A1, TXNRD1, DDIT3, CPOX, CYP17A1, PAH, NFKBIA, CASP1, ENDOG, ATR, TYR, OLR1, KEAP1, CCL3, ACO1, ZFP36, PPIF, PIK3R1, NOD2, NDUFA6, C1QBP, CTSD, ALDH3A2, SLC1A3, GLRX2, ATF2, TLR9, VIM, CHAT, S100A9, INSR, PLCG1, VDR, DECR1, REN, IL1A, HTT, MAP2K4, CXCL1, CRH, AMBP, SP1, PRNP, TF, IDH1, ECHS1, SERPINA1, PTGS1, STIP1, CD40, CTSB, NR3C1, CCL11, STK25, CALM2, MYC, HADHB, RPA1, FOXO4, SLC17A5, MT-CYB, ANXA5, SDHA, GSTA2, GSTM2, IGF1, FKBP4, FMO2, CYP3A7, DNM1L, SERP1, ACADM, GFM2, CAT, FXN, MB, POLRMT, ACADS, GLUL, TP53, ALAD, EGFR, BLVRB, ADIPOQ, ACE, RXRA, FGF2, QDPR, IKBKB, IL17A, PRKAB1, POLG, IL2, LIAS, ETFA, ZFAND1, XIAP, MT-CO2, FMO3, LONP1, NDUFB10, PIEZO1, FTO, IRS1, MTR, MIEF2, ANK2, NOSTRIN, TPD52, PRKCZ, TPH1, BMP6, HSP90AB1, ETFB, CYP2C19, PTS, SGCB, ATF4, MAP2K7, ALB, ERO1A, XDH, EIF2AK2, KCNH2, JUNB, MSR1, ETFDH, CRHR2, OXSR1, PGD, ICAM1, PTK2, HP, NOL3, NOX4, NOTCH1, PRDX4, ALKBH1, EIF2AK1, APOA1, MAPT, LEP, NQO1, ALDH1A1, OPRM1, ESR1, PRL, FDXR, PRKCA, GSTT1, RPS6KA5, SLC25A1, SHC1, NPM1, MAOA, GBA1, ALDH2, ITGAM, APP, DNM2, OSER1, TRPM2, EPO, CASP7, NDUFB9, E2F1, IGF1R, MAPK10, GLRX, SRC, RAC1, P4HB, CYP3A5, HSPB1, GFER, CASP3, GSTO1, CREB1, LOX, HTRA2, AKR1B1, AHSP, PXN, XBP1, RORA, CBS, SQSTM1, FLT1, PDE5A, LRRK2, VCP, EIF4E, KDR, CDK2, POR, MAP2K1, CYP1A1, HMGB1, PRKAA1, PRKAA2, ADRB2, UCP3, AOC3, PRKD1, DNMT1, TXNIP, PON2, SMAD2, PPIA, CREBBP, TFRC, G6PD, FH, VCAM1, SOD3, QRSL1, FMR1, EIF4G1, GPX7, BACE1, MT-CO3, SLC18A3, APOH, CD36, ISCU, HBG2, NGF, VHL, PLCG2, TREM2, RPS6KA4, IGF2BP1, ACHE, TMEM161A, BCL2, DUSP19, MAPK1, GCH1, RYR2, SNTA1, SLC25A20, EPHX1, KCNJ5, SIRT3, PRODH, EIF2AK4, MAPK9, ABCB1, EEF1A1, HERPUD1, ADPRS, HAO1, MIF, TTN, ATM, MDH2, FASLG, STK24, BMP2, MAPK8, FOXO3, EME2, MRPL12, RETN, MSRB2, MT-ND5, ASS1, CYP2E1, GSK3B, CYP3A4, ATF3, GUCY1A1, CYBA, ELAVL1, AGT, SERPINF1, ALPP, AGRN, HSPA1B, KCNE2, BAK1, SYK, KCNQ1, CALCA, TRPA1, NDUFB8, EIF2S1, HSPA8, MCL1, NAMPT, EARS2, PTGIS, VARS2, GGT1, PON1, SLC4A1, BRCA1, EDNRA, DNAH8, GCLM, SMPD1, SIRT2, CALR, NDUFS2, F5, NDUFA9, ALOX15, MAPK11, CDK5, PARK7, CXCL8, ARG2, DAXX, CALM3, APAF1, MAP3K1, FMO4, PRKCG, DBH, RAC2, MT-ND1, PC, AHR, FAS, TARDBP, MAPK13, SESN1, JAK2, PPARG, CP, ALDH9A1, HSPA4, LYRM4, SELE, CYP11B2, TACR1, OXTR, FOXO1, PIK3CA, NR3C2, PTCD3, NDUFV1, SETD2, SOD2, TXN, MRPS16, TLR4, NOS2, SDHD, XRCC1, CFTR, MUTYH, IFNG, NRF1, AKT1, DUSP1, NOSIP, CLEC4A, NDUFA8, MUC1, COX5A, HADHA, CCN2, SMAD3, PRKCD, AKR1C3, ABCD1, HMGCR, TPO, RHOA, CDKN1A, RYR1, NR2C2, ATP5F1E, PTEN, ELAC2, MGST1, PTPN3, PRDX1, C2orf69, THBS1, SERPINE1, TNFRSF1A, SRXN1, CYBB, PRDX6, AOX1, CCL5, TUFM, PLA2G2A, CASQ2, EPRS1, HADH, ATP5F1A, CEBPB, KNG1, GJA1, PCNA, CCND1, IL10, HSD17B10, MSRB3, CAPN3, TNFRSF1B, DMD, ACAD9, PRKN, NDUFA10, CNR1, TARS2, NOS1AP, CASP9, PNPT1, EP300, SCN4A, IL13, HYOU1, FASTKD2, SLC8A1, ALOX12, BCL2L1, CYP2D6, MAP2K2, MRPS14, MRPS34, GPX8, IKBKG, TRPV1, MTO1, FANCD2, PRKG1, IL1R1, MDM2, UQCRFS1, HBB, NDUFA1, MICB, FMO1, MANF, OXR1, EIF2AK3, NFS1, TH, PLA2G7, ACOX1, HMOX1, APEX1, MIPEP, ATP2A2, CYP2J2, GATC, BDNF, SCARB1, AGTR1, VEGFA, MYH7, SLC25A4, TSPO, SELP, RPS27A, MICOS13, S100B, CPT2, CYP4A11, HSF1, NDUFS4, MAPKAP1, KRAS, CALM1, MSRB1, MSRA, FOS, OSGIN2, AKR1A1, NDUFS6, NPPB, HSPD1, GADD45A, TGFB2, EDN1, ERCC6, GUCY1A2, CYP1A2, DRD2, SNAP25, PRDX3, FAAH, BCL2L11, ACADVL, GAPDH, TRPV4, PLG, MTOR, PECAM1, ALOX5, GPX3, CAMK2G, PARP1, COMT, CDKN1B, TXNRD2, CTNNB1, EHHADH, SCARA3, ADCYAP1, GSTA1, ODC1, TRAF6, FKBP5, MTRFR, G3BP1, AR, ATF6, OXT, NFE2L2, MAP3K5, BCKDHB, PDIA3, TAC1, GATB, ELANE, GPX4, SIRT1, NOS1, PLA2G6, PRORP, YARS2, CYP27A1, NFKB1, CYP2C9, GFM1, PPP1R15A, GHRL, COX4I1, CDC42, NDUFS1, CYP11A1, DUOX2, GPT, GUCY1B1, IL1B, AIFM1, STUB1, TG, CRYAA, CYCS, SLC2A1, DLD, ADH7, IL6, VWF, MAPKAPK3, NOX1, CS, NOA1, MTHFR, SGK1, SDHB, PTPN1, OGG1, THBD, CYP1B1, NPY, GDF15, S100A8, TSFM, ABL1, CYP2B6, VARS1, MMP2, SFXN4, PDHA1, MRPS2, OGDH, CHEK1, CLU, FN1, MAPKAPK2, PLAT, COA8, NOTCH3, CACNA1S, MRPS23, RARA, LPO, FARS2, CACNA1C, DYRK3, GLUD1, MAPK12, CASP2, CYP4F2, HSPA1A, MAPK8IP1, MAPK3, MAP2K3, TGFB1, SDHAF1, NDUFV2, RB1, PRDX5, PDLIM4, TERT, VDAC1, CYP19A1, ITPR1, UCP1, ADCY5, RPTOR, EIF2B5, BCHE, SLC22A5, ATP5MK, CUL3, TNF, MPO, NCF2, GLO1, CCL2, TNFSF10, EPHX2, UGT1A6, MT-ND3, CYP2C8, MAOB, HFE, RAF1, CRAT, SDHC, MYLK, MMP3, NDUFC2, MRPL3, PLAU, EGR1, SST, APOE, F8, HSD17B4, EGF, CHCHD2, ACOX2, ATP1A3, GSTM3, GSTM1, CRYAB, MRPS25, ACP1, DDAH2, UGT1A1, MT-ND4, OSGIN1, STAT3, CYC1, UCP2, UQCRQ, GSTA4, NFE2L1, CAV3, CASP8, MAP3K7, KCNE1
Column: 41598_2025_4639_MOESM1_ESM.xlsx-Table_S5-Table_S5_817_oxidative_stress-related_genes_with_a_relevance_score_7_obtained_from_GeneCards

Genes (10): GADD45A, MCL1, STUB1, SHC1, SMAD2, BAD, ENDOG, CASP9, PXN, CDK2
Column: 41598_2025_4639_MOESM1_ESM.xlsx-Table_S6-Table_S6_The_top_10_gene_lists_obtained_by_12_methods_in_the_cytoHubba_plugin

Genes (11): MCL1, CALR, CDK2, TLR4, CASP9, SMAD2, MCC, STUB1, GSK3B, ENDOG, SHC1
Column: 41598_2025_4639_MOESM1_ESM.xlsx-Table_S6-Unnamed_1

Genes (10): CDK2, ENDOG, GSK3B, STUB1, CALR, TLR4, SHC1, SMAD2, MCL1, PXN
Column: 41598_2025_4639_MOESM1_ESM.xlsx-Table_S6-Unnamed_2

Genes (10): CASP9, CALR, GSK3B, TLR4, SHC1, MCL1, SMAD2, CDK2, STUB1, ENDOG
Column: 41598_2025_4639_MOESM1_ESM.xlsx-Table_S6-Unnamed_3; 41598_2025_4639_MOESM1_ESM.xlsx-Table_S6-Unnamed_5

Genes (10): CDK2, MCL1, STUB1, TLR4, SHC1, CALR, PXN, SMAD2, CASP9, GSK3B
Column: 41598_2025_4639_MOESM1_ESM.xlsx-Table_S6-Unnamed_4; 41598_2025_4639_MOESM1_ESM.xlsx-Table_S6-Unnamed_8

Genes (10): CASP9, SMAD2, CDK2, GSK3B, POLR1C, IL1R1, MCL1, TLR4, MRPS22, TUFM
Column: 41598_2025_4639_MOESM1_ESM.xlsx-Table_S6-Unnamed_6

Genes (10): CDK2, SHC1, PXN, TUFM, MCL1, MRPS22, NFE2L1, POLR1C, GSK3B, SMAD2
Column: 41598_2025_4639_MOESM1_ESM.xlsx-Table_S6-Unnamed_7

Genes (10): GSK3B, STUB1, SMAD2, CALR, SHC1, CDK2, TLR4, MCL1, CASP9, POLR1C
Column: 41598_2025_4639_MOESM1_ESM.xlsx-Table_S6-Unnamed_9

Genes (10): GSK3B, TLR4, CASP9, MCL1, MRPS22, TUFM, CALR, STUB1, POLR1C, CDK2
Column: 41598_2025_4639_MOESM1_ESM.xlsx-Table_S6-Unnamed_10; 41598_2025_4639_MOESM1_ESM.xlsx-Table_S6-Unnamed_11

Paper: PMC12218290 (part 2 of 2)
